Paper: PMC12835187
Gene lists read by software from the paper's tables and supplementary files (Rummagene). Names were converted to human gene symbols, whatever the organism studied; row order is not kept.

Column: JCSM-17-e70203-s002.docx-1-Genes
Genes (5): ANXA2 GAPDH MYOD1 MYOG TCEAL1
